Source: Rummagene, which extracts columns of genes from supplementary tables. Genes are given as human symbols even where the study used another organism, and not in the table's order.

Genes (728): ABCA1, ABCB10, ABCC6, ABHD1, ABHD11, ACAA2, ACBD4, ACD, ACP5, ACSL6, ACSM6, ADAM10, ADGRF3, ADO, AFF4, AGBL5, AGRP, AHNAK, ALDH1A2, ALG6, ALK, AMFR, AMIGO1, ANGPTL3, ANGPTL8, ANKMY1, ANKS1A, ANXA2, AOC2, APOA1, APOA4, APOA5, APOB, APOC1, APOC2, APOC3, APOC4, APOE, AQP9, ARHGAP27, ARID5B, ARL17A, ARL17B, ARL2BP, ARL4D, ARL5B, ARL6IP1, ARMC3, ARMC6, ARRB1, ASB1, ASRGL1, ASXL2, ATG4C, ATP13A1, ATP5MG, ATP6V0D1, ATP6V1B2, ATRAID, ATXN7L2, B2M, B3GAT3, BABAM2, BACE1, BAZ1B, BCAM, BCL7B, BECN1, BEST1, BFAR, BLOC1S3, BLTP3A, BMERB1, BMI1, BNIP2, BORCS8, BSCL2, BUD13, C11orf24, C11orf71, C16orf86, C18orf32, C8orf76, CABCOCO1, CAD, CADM4, CALM3, CARM1, CARMIL2, CATSPER2, CBLC, CCDC121, CCDC43, CCDC86, CCL22, CCNB2, CCND1, CCNI2, CCNT2, CCSAP, CD300LG, CD5, CD6, CDAN1, CDC27, CDK1, CEACAM16, CEACAM19, CELSR2, CENPA, CENPT, CEP164, CEP20, CERS1, CETP, CFAP276, CFAP53, CFAP97D1, CGREF1, CHKA, CHLSN, CILP2, CKM, CKMT1A, CLASRP, CLDN3, CLIP2, CLPS, CLPTM1, CNTD1, COA3, COMMD3, COMMD3-BMI1, COX19, CPNE2, CPSF7, CPT1A, CRHR1, CRLF1, CRTC1, CSF2, CSGALNACT1, CSKMT, CTCF, CTDSPL2, CTRL, CUTA, CXCR4, CXXC1, CYB561A3, CYB561D1, CYP2C18, CYP2C19, CYP2C8, CYP2C9, CYP2W1, DAGLA, DARS1, DBF4B, DCAKD, DDB1, DDX25, DDX28, DDX56, DEF6, DGAT2, DHX8, DNAAF19, DNAJC1, DNAJC5G, DOCK6, DOCK7, DPEP2, DPEP3, DRC1, DUS2, DUSP28, DUSP3, DYM, EBLN1, EDC4, EEF1G, EFCAB13, EFCAB7, EFTUD2, EGR2, EIF2B4, EIF3J, EIF4H, ELAPOR1, ELL, ELL3, ELOA2, EMILIN1, EML2, EML3, ENKD1, EPB42, ERCC2, ERCC4, ERI1, ESRP2, ETV4, FADS1, FADS2, FADS3, FAM187A, FAM81A, FASTKD4, FBXO46, FEN1, FGF19, FGF3, FGF4, FHOD1, FKBP5, FKBP6, FKBP8, FLI1, FMNL1, FNDC4, FOSB, FOSL2, FOXA3, FRMD5, FSD1L, FTH1, FUT9, FZD9, G6PC3, GAL, GALNT2, GANAB, GATAD2A, GCKR, GCNT3, GCOM1, GDF1, GDF7, GDF9, GFAP, GFOD2, GHDC, GJC1, GMIP, GNG3, GOLM2, GOSR2, GPC1, GPER1, GPN1, GPR146, GPR39, GPR61, GPSM2, GRM4, GSTM4, GTF2A2, GTF3C2, GVQW3, HAPLN4, HAS3, HCRT, HELLS, HERPUD1, HEXIM1, HEXIM2, HIGD1B, HNMT, HNRNPUL2, HOOK1, HOXB1, HOXB2, HS1BP3, HSD11B2, HSPA4, HYPK, IER3IP1, IFT172, IGHMBP2, IGSF23, IL13, IL4, IL5, ILRUN, INCENP, INTS1, INTS10, INTS5, IP6K3, IRF1, IRGQ, ITGB3, JMJD1C, KANSL1, KCNH4, KCNN1, KCTD19, KHK, KIF3A, KIRREL3, KLC3, KLHL29, KLHL35, KMT2A, KMT5B, KPNB1, KRTCAP3, LAT2, LBHD1, LCAT, LCMT2, LCT, LDAH, LDHAL6B, LDLR, LEAP2, LEMD2, LIMK1, LIPC, LIPG, LPAR2, LPCAT2, LPL, LRP5, LRRC10B, LRRC32, LRRC36, LRRC37A, LRRC37A2, LRRN4CL, LSM12, LTO1, MAP1A, MAP3K19, MAP6, MAPDA, MAPRE3, MAPT, MARF1, MARK4, MAU2, MCM6, MED26, MEIOSIN, METTL27, MFHAS1, MICALL2, MINDY2, MLLT10, MLN, MLXIPL, MOGAT2, MPP3, MPV17, MPV17L, MPV17L2, MRGPRD, MRGPRF, MRPL21, MRPL33, MRTFB, MS4A10, MS4A15, MSRB2, MT1A, MT1B, MT1E, MT1F, MT1G, MT1H, MT1M, MT1X, MT2A, MT3, MT4, MTA2, MYBPHL, MYC, MYH11, MYL4, MYO1E, MYO5B, MYRF, MYZAP, NAGS, NAT2, NCAN, NDE1, NDUFA13, NDUFB9, NEBL, NECTIN2, NFATC3, NKPD1, NLRC5, NMT1, NNMT, NOMO1, NOMO3, NPIPA1, NPIPA2, NPIPA3, NPIPA5, NR2C2AP, NRBF2, NRBP1, NRN1L, NSF, NSMCE2, NSUN5, NSUN6, NTAN1, NUDT21, NUDT3, NUP133, NUP93, NUTF2, NXPH2, OGDH, OGFOD1, OST4, OTOS, OTUD1, P4HA2, PACSIN1, PAFAH1B2, PARD6A, PARN, PATL1, PATL2, PBX4, PCSK7, PCSK9, PDE4C, PDIA3, PDLIM1, PDLIM4, PDXDC1, PGA3, PGA5, PIP4K2A, PLA2G10, PLA2G15, PLB1, PLEKHG4, PLEKHM1, PNPO, POLR2G, POLR2M, POM121, POU3F2, PPIA, PPIP5K1, PPM1G, PPP1CB, PPP1R37, PPP1R3B, PPP6R3, PREB, PRMT7, PRPF19, PRR15L, PRR30, PSD3, PSKH1, PSMA5, PSMB10, PSME3, PSME3IP1, PSRC1, PTGDR2, PURB, PUS3, PVR, PYY, QPCTL, R3HDM1, RAB10, RAB3GAP1, RAB3IL1, RAD50, RANBP10, RAPGEF6, RAVER2, RBKS, RBM7, REEP3, RELB, REX1BD, REXO2, RFC2, RFXANK, RHOBTB1, RIPOR1, RNF111, RNF139, RNF214, RNPEPL1, ROM1, RPL17, RPL17-C18orf32, RPRML, RPS10, RPS10-NUDT3, RPS15A, RRN3, RSL1D1, RSPRY1, RTKN2, RUNDC3A, SARS1, SAXO4, SCGB1A1, SCGB1D1, SCGB1D2, SCGB1D4, SCGB2A1, SCGB2A2, SCUBE3, SDHAF2, SEPTIN8, SERF2, SH2D4A, SHISA9, SHROOM1, SIDT2, SIK3, SKA1, SKIDA1, SKOR2, SKP1, SLC12A3, SLC12A4, SLC15A3, SLC18A1, SLC22A4, SLC22A5, SLC25A42, SLC30A3, SLC35F6, SLC3A2, SLC44A1, SLC44A2, SLC4A1AP, SLC5A6, SLC7A6OS, SLCO2B1, SLTM, SMIM29, SNN, SNRPC, SNRPD2, SNX17, SORD, SORT1, SOST, SOWAHA, SP6, SPAG6, SPATA31H1, SPATA32, SPDEF, SPDYA, SPG11, SPPL2C, SPTBN5, SQLE, SRRM5, SSBP4, ST3GAL4, STH, STK38, STRC, STRN4, STX1A, STX5, SUGP1, SUGP2, SUPT7L, SWSAP1, SYMPK, SYNGAP1, SYPL2, SYT7, TAF11, TAF5L, TAF6L, TAGLN, TAL2, TATDN1, TBL2, TBX21, TCF12, TCF23, TCP11, TDRD15, TESMIN, TGM5, TGM7, THAP11, THAP12, THSD7B, TIMM29, TKFC, TM6SF2, TMED4, TMEM101, TMEM109, TMEM132A, TMEM138, TMEM161A, TMEM163, TMEM167B, TMEM179B, TMEM205, TMEM214, TMEM216, TMEM223, TMEM258, TMEM270, TMEM59, TMEM59L, TMPRSS11B, TMPRSS11E, TNKS, TOMM40, TP53BP1, TPCN2, TPPP3, TRAPPC6A, TRIB1, TRIM50, TRIM54, TRIM69, TRIM74, TRMT61B, TSNAXIP1, TSSK6, TTC9C, TUBGCP4, TULP1, TUT1, TXNDC11, UBA52, UBR1, UBXN1, UBXN4, UGT2A1, UGT2A2, UGT2A3, UGT2B10, UGT2B11, UGT2B15, UGT2B17, UGT2B28, UGT2B4, UGT2B7, UNCX, UQCC2, UQCC3, UQCRQ, URB2, USP1, USP28, UVRAG, VDAC1, VPS25, VPS37C, VPS37D, VWCE, WASHC5, WDR43, WDR47, WDR74, WNK4, WNT11, WNT3, WNT9B, XKR6, XYLT1, YIPF2, YJEFN3, YTHDC1, ZBTB16, ZBTB3, ZBTB7C, ZCCHC10, ZDHHC1, ZFAND2A, ZHX1-C8orf76, ZMIZ2, ZNF100, ZNF101, ZNF14, ZNF208, ZNF225, ZNF230, ZNF253, ZNF280D, ZNF296, ZNF365, ZNF428, ZNF429, ZNF430, ZNF486, ZNF493, ZNF506, ZNF512, ZNF513, ZNF572, ZNF576, ZNF626, ZNF66, ZNF676, ZNF682, ZNF700, ZNF708, ZNF714, ZNF737, ZNF738, ZNF76, ZNF90, ZNF93, ZP1, ZPR1, ZRANB3, ZSCAN29
Column: 12916_2022_2399_MOESM1_ESM.xlsx-ST4A-ensg
Caption: Health Ltd; biomarker quantification version 2020 [30]. Pre-release data from a random subset of **1**  Additional file 1: Supplementary Tables S1–S11

Genes (727): ABCA1, ABCB10, ABCC6, ABHD1, ABHD11, ACAA2, ACBD4, ACD, ACP5, ACSL6, ACSM6, ADAM10, ADGRF3, ADO, AFF4, AGBL5, AGRP, AHNAK, ALDH1A2, ALG6, ALK, AMFR, AMIGO1, ANGPTL3, ANGPTL8, ANKMY1, ANKS1A, ANXA2, AOC2, APOA1, APOA4, APOA5, APOB, APOC1, APOC2, APOC3, APOC4, APOE, AQP9, ARHGAP27, ARID5B, ARL17A, ARL17B, ARL2BP, ARL4D, ARL5B, ARL6IP1, ARMC3, ARMC6, ARRB1, ASB1, ASRGL1, ASXL2, ATG4C, ATP13A1, ATP5MG, ATP6V0D1, ATP6V1B2, ATRAID, ATXN7L2, B2M, B3GAT3, BABAM2, BACE1, BAZ1B, BCAM, BCL7B, BECN1, BEST1, BFAR, BLOC1S3, BLTP3A, BMERB1, BMI1, BNIP2, BORCS8, BORCS8-MEF2B, BSCL2, BUD13, C11orf24, C11orf71, C16orf86, C18orf32, C8orf76, CABCOCO1, CAD, CADM4, CALM3, CARM1, CARMIL2, CATSPER2, CBLC, CC2D2B, CCDC121, CCDC43, CCDC86, CCL22, CCNB2, CCND1, CCNI2, CCNT2, CCSAP, CD300LG, CD5, CD6, CDAN1, CDC27, CDK1, CEACAM16, CEACAM19, CELSR2, CENPA, CENPT, CEP164, CEP20, CERS1, CETP, CFAP276, CFAP53, CFAP97D1, CGREF1, CHKA, CHLSN, CHTF8, CILP2, CKM, CKMT1A, CLASRP, CLDN3, CLIP2, CLPS, CLPTM1, CNTD1, COA3, COMMD3, COMMD3-BMI1, COX19, CPNE2, CPSF7, CPT1A, CRHR1, CRLF1, CRTC1, CSF2, CSGALNACT1, CSKMT, CTCF, CTDSPL2, CTRL, CUTA, CXCR4, CXXC1, CYB561A3, CYB561D1, CYP2C18, CYP2C19, CYP2C8, CYP2C9, CYP2W1, DAGLA, DARS1, DBF4B, DCAKD, DDB1, DDX25, DDX28, DDX56, DEF6, DGAT2, DHX8, DNAAF19, DNAJC1, DNAJC5G, DOCK6, DOCK7, DPEP2, DPEP3, DRC1, DUS2, DUSP28, DUSP3, DYM, EBLN1, EDC4, EEF1G, EFCAB13, EFCAB7, EFTUD2, EGR2, EIF2B4, EIF3J, EIF4H, ELAPOR1, ELL, ELL3, ELOA2, EMILIN1, EML2, EML3, ENKD1, EPB42, ERCC2, ERCC4, ERI1, ESRP2, ETV4, EXOC3L2, FADS1, FADS2, FADS3, FAM187A, FAM81A, FASTKD4, FBXO46, FEN1, FGF19, FGF3, FGF4, FHOD1, FKBP5, FKBP6, FKBP8, FLI1, FMNL1, FNDC4, FOSB, FOSL2, FOXA3, FRMD5, FSD1L, FTH1, FUT9, FZD9, G6PC3, GAL, GALNT2, GANAB, GATAD2A, GCKR, GCNT3, GCOM1, GDF1, GDF7, GDF9, GFAP, GFOD2, GHDC, GJC1, GMIP, GNG3, GOLM2, GOSR2, GPC1, GPER1, GPN1, GPR146, GPR39, GPR61, GPSM2, GRM4, GSTM4, GTF2A2, GTF3C2, HAPLN4, HAS3, HCRT, HELLS, HERPUD1, HEXIM1, HEXIM2, HIGD1B, HNMT, HNRNPUL2, HOOK1, HOXB1, HOXB2, HS1BP3, HSD11B2, HSPA4, HYPK, IER3IP1, IFT172, IGHMBP2, IGSF23, IL13, IL4, IL5, ILRUN, INCENP, INTS1, INTS10, INTS5, IP6K3, IRF1, IRGQ, ITGB3, JMJD1C, KANSL1, KCNH4, KCNN1, KCTD19, KHK, KIF3A, KIRREL3, KLC3, KLHL29, KLHL35, KMT2A, KMT5B, KPNB1, KRTCAP3, LAT2, LCAT, LCMT2, LCT, LDAH, LDHAL6B, LDLR, LEAP2, LEMD2, LIMK1, LIPC, LIPG, LPAR2, LPCAT2, LPL, LRP5, LRRC10B, LRRC32, LRRC36, LRRC37A, LRRC37A2, LRRN4CL, LSM12, LTO1, MAP1A, MAP3K19, MAP6, MAPDA, MAPRE3, MAPT, MARF1, MARK4, MAU2, MCM6, MED26, MEF2B, METTL27, MFHAS1, MICALL2, MINDY2, MLLT10, MLN, MLXIPL, MOGAT2, MPP3, MPV17, MPV17L, MPV17L2, MRGPRD, MRGPRF, MRPL21, MRPL33, MRTFB, MS4A10, MS4A15, MSRB2, MT1A, MT1B, MT1E, MT1F, MT1G, MT1H, MT1M, MT1X, MT2A, MT3, MT4, MTA2, MYBPHL, MYC, MYH11, MYL4, MYO1E, MYO5B, MYRF, MYZAP, NAGS, NAT2, NCAN, NDE1, NDUFA13, NDUFB9, NEBL, NECTIN2, NFATC3, NKPD1, NLRC5, NMT1, NNMT, NOMO1, NOMO3, NPIPA1, NPIPA2, NPIPA3, NPIPA5, NR2C2AP, NRBF2, NRBP1, NRN1L, NSF, NSMCE2, NSUN5, NSUN6, NTAN1, NUDT21, NUDT3, NUP133, NUP93, NUTF2, NXPH2, OGDH, OGFOD1, OST4, OTOS, OTUD1, P4HA2, PACSIN1, PAFAH1B2, PARD6A, PARN, PATL1, PATL2, PBX4, PCSK7, PCSK9, PDE4C, PDIA3, PDLIM1, PDLIM4, PDXDC1, PGA3, PGA5, PIP4K2A, PLA2G10, PLA2G15, PLB1, PLEKHG4, PLEKHM1, PNPO, POLR2G, POLR2M, POM121, POU3F2, PPIA, PPIP5K1, PPM1G, PPP1CB, PPP1R37, PPP1R3B, PPP6R3, PREB, PRMT7, PRPF19, PRR15L, PRR30, PSD3, PSKH1, PSMA5, PSMB10, PSME3, PSME3IP1, PSRC1, PTGDR2, PURB, PUS3, PVR, PYY, QPCTL, R3HDM1, RAB10, RAB3GAP1, RAB3IL1, RAD50, RANBP10, RAPGEF6, RAVER2, RBKS, RBM7, REEP3, RELB, REX1BD, REXO2, RFC2, RFXANK, RHOBTB1, RIPOR1, RNF111, RNF139, RNF214, RNPEPL1, ROM1, RPL17, RPL17-C18orf32, RPRML, RPS10, RPS10-NUDT3, RPS15A, RRN3, RSL1D1, RSPRY1, RTKN2, RUNDC3A, SAXO4, SCGB1A1, SCGB1D1, SCGB1D2, SCGB1D4, SCGB2A1, SCGB2A2, SCUBE3, SDHAF2, SERF2, SH2D4A, SHISA9, SHROOM1, SIDT2, SIK3, SKA1, SKIDA1, SKOR2, SKP1, SLC12A3, SLC12A4, SLC15A3, SLC18A1, SLC22A4, SLC22A5, SLC25A42, SLC30A3, SLC35F6, SLC3A2, SLC44A1, SLC44A2, SLC4A1AP, SLC5A6, SLC7A6OS, SLCO2B1, SLTM, SMIM29, SNN, SNRPC, SNRPD2, SNX17, SORD, SORT1, SOST, SOWAHA, SP6, SPAG6, SPATA31H1, SPATA32, SPDEF, SPDYA, SPG11, SPPL2C, SPTBN5, SQLE, SRRM5, SSBP4, ST3GAL4, STH, STK38, STRC, STRN4, STX1A, STX5, SUGP1, SUGP2, SUPT7L, SWSAP1, SYMPK, SYNGAP1, SYPL2, SYT7, TAF11, TAF5L, TAF6L, TAGLN, TAL2, TATDN1, TBL2, TBX21, TCF12, TCF23, TCP11, TDRD15, TESMIN, TGM5, TGM7, THAP11, THAP12, THSD7B, TIMM29, TKFC, TM6SF2, TMED4, TMEM101, TMEM109, TMEM132A, TMEM138, TMEM161A, TMEM163, TMEM167B, TMEM179B, TMEM205, TMEM214, TMEM216, TMEM223, TMEM258, TMEM270, TMEM59, TMEM59L, TMPRSS11B, TMPRSS11E, TNKS, TOMM40, TP53BP1, TPCN2, TPPP3, TRAPPC6A, TRIB1, TRIM50, TRIM54, TRIM69, TRIM74, TRMT61B, TSNAXIP1, TSSK6, TTC9C, TUBGCP4, TULP1, TUT1, TXNDC11, UBA52, UBR1, UBXN1, UBXN4, UGT2A1, UGT2A2, UGT2A3, UGT2B10, UGT2B11, UGT2B15, UGT2B17, UGT2B28, UGT2B4, UGT2B7, UNCX, UQCC2, UQCC3, UQCRQ, URB2, USP1, USP28, UVRAG, VDAC1, VPS25, VPS37C, VPS37D, VWCE, WASHC5, WDR43, WDR47, WDR74, WNK4, WNT11, WNT3, WNT9B, XKR6, XYLT1, YIPF2, YJEFN3, YTHDC1, ZBTB16, ZBTB3, ZBTB7C, ZCCHC10, ZDHHC1, ZFAND2A, ZMIZ2, ZNF100, ZNF101, ZNF14, ZNF208, ZNF225, ZNF230, ZNF253, ZNF280D, ZNF296, ZNF365, ZNF428, ZNF429, ZNF430, ZNF486, ZNF493, ZNF506, ZNF512, ZNF513, ZNF572, ZNF576, ZNF626, ZNF66, ZNF676, ZNF682, ZNF700, ZNF708, ZNF714, ZNF737, ZNF738, ZNF76, ZNF90, ZNF93, ZP1, ZPR1, ZRANB3, ZSCAN29
Column: 12916_2022_2399_MOESM1_ESM.xlsx-ST4A-symbol
Caption: Health Ltd; biomarker quantification version 2020 [30]. Pre-release data from a random subset of **1**  Additional file 1: Supplementary Tables S1–S11

Genes (729): ABCA1, ABCB10, ABCC6, ABHD1, ABHD11, ACAA2, ACBD4, ACD, ACP5, ACSL6, ACSM6, ADAM10, ADGRF3, ADO, AFF4, AGBL5, AGRP, AHNAK, ALDH1A2, ALG6, ALK, AMFR, AMIGO1, ANGPTL3, ANGPTL8, ANKMY1, ANKS1A, ANXA2, AOC2, APOA1, APOA4, APOA5, APOB, APOC1, APOC2, APOC3, APOC4, APOE, AQP9, ARHGAP27, ARID5B, ARL17A, ARL17B, ARL2BP, ARL4D, ARL5B, ARL6IP1, ARMC3, ARMC6, ARRB1, ASB1, ASRGL1, ASXL2, ATG4C, ATP13A1, ATP5MG, ATP6V0D1, ATP6V1B2, ATRAID, ATXN7L2, B2M, B3GAT3, BABAM2, BACE1, BAZ1B, BCAM, BCL7B, BECN1, BEST1, BFAR, BLOC1S3, BLTP3A, BMERB1, BMI1, BNIP2, BORCS8, BORCS8-MEF2B, BSCL2, BUD13, C11orf24, C11orf71, C16orf86, C18orf32, C8orf76, CABCOCO1, CAD, CADM4, CALM3, CARM1, CARMIL2, CATSPER2, CBLC, CC2D2B, CCDC121, CCDC43, CCDC86, CCL22, CCNB2, CCND1, CCNI2, CCNT2, CCSAP, CD300LG, CD5, CD6, CDAN1, CDC27, CDK1, CEACAM16, CEACAM19, CELSR2, CENPA, CENPT, CEP164, CEP20, CERS1, CETP, CFAP276, CFAP53, CFAP97D1, CGREF1, CHKA, CHLSN, CHTF8, CILP2, CKM, CKMT1A, CLASRP, CLDN3, CLIP2, CLPS, CLPTM1, CNTD1, COA3, COMMD3, COMMD3-BMI1, COX19, CPNE2, CPSF7, CPT1A, CRHR1, CRLF1, CRTC1, CSF2, CSGALNACT1, CSKMT, CTCF, CTDSPL2, CTRL, CUTA, CXCR4, CXXC1, CYB561A3, CYB561D1, CYP2C18, CYP2C19, CYP2C8, CYP2C9, CYP2W1, DAGLA, DARS1, DBF4B, DCAKD, DDB1, DDX25, DDX28, DDX56, DEF6, DGAT2, DHX8, DNAAF19, DNAJC1, DNAJC5G, DOCK6, DOCK7, DPEP2, DPEP3, DRC1, DUS2, DUSP28, DUSP3, DYM, EBLN1, EDC4, EEF1G, EFCAB13, EFCAB7, EFTUD2, EGR2, EIF2B4, EIF3J, EIF4H, ELAPOR1, ELL, ELL3, ELOA2, EMILIN1, EML2, EML3, ENKD1, EPB42, ERCC2, ERCC4, ERI1, ESRP2, ETV4, EXOC3L2, FADS1, FADS2, FADS3, FAM187A, FAM81A, FASTKD4, FBXO46, FEN1, FGF19, FGF3, FGF4, FHOD1, FKBP5, FKBP6, FKBP8, FLI1, FMNL1, FNDC4, FOSB, FOSL2, FOXA3, FRMD5, FSD1L, FTH1, FUT9, FZD9, G6PC3, GAL, GALNT2, GANAB, GATAD2A, GCKR, GCNT3, GCOM1, GDF1, GDF7, GDF9, GFAP, GFOD2, GHDC, GJC1, GMIP, GNG3, GOLM2, GOSR2, GPC1, GPER1, GPN1, GPR146, GPR39, GPR61, GPSM2, GRM4, GSTM4, GTF2A2, GTF3C2, GVQW3, HAPLN4, HAS3, HCRT, HELLS, HERPUD1, HEXIM1, HEXIM2, HIGD1B, HNMT, HNRNPUL2, HOOK1, HOXB1, HOXB2, HS1BP3, HSD11B2, HSPA4, HYPK, IER3IP1, IFT172, IGHMBP2, IGSF23, IL13, IL4, IL5, ILRUN, INCENP, INTS1, INTS10, INTS5, IP6K3, IRF1, IRGQ, ITGB3, JMJD1C, KANSL1, KCNH4, KCNN1, KCTD19, KHK, KIF3A, KIRREL3, KLC3, KLHL29, KLHL35, KMT2A, KMT5B, KPNB1, KRTCAP3, LAT2, LCAT, LCMT2, LCT, LDAH, LDHAL6B, LDLR, LEAP2, LEMD2, LIMK1, LIPC, LIPG, LPAR2, LPCAT2, LPL, LRP5, LRRC10B, LRRC32, LRRC36, LRRC37A, LRRC37A2, LRRN4CL, LSM12, LTO1, MAP1A, MAP3K19, MAP6, MAPDA, MAPRE3, MAPT, MARF1, MARK4, MAU2, MCM6, MED26, MEF2B, MEIOSIN, METTL27, MFHAS1, MICALL2, MINDY2, MLLT10, MLN, MLXIPL, MOGAT2, MPP3, MPV17, MPV17L, MPV17L2, MRGPRD, MRGPRF, MRPL21, MRPL33, MRTFB, MS4A10, MS4A15, MSRB2, MT1A, MT1B, MT1E, MT1F, MT1G, MT1H, MT1M, MT1X, MT2A, MT3, MT4, MTA2, MYBPHL, MYC, MYH11, MYL4, MYO1E, MYO5B, MYRF, MYZAP, NAGS, NAT2, NCAN, NDE1, NDUFA13, NDUFB9, NEBL, NECTIN2, NFATC3, NKPD1, NLRC5, NMT1, NNMT, NOMO1, NOMO3, NPIPA1, NPIPA2, NPIPA3, NPIPA5, NR2C2AP, NRBF2, NRBP1, NRN1L, NSF, NSMCE2, NSUN5, NSUN6, NTAN1, NUDT21, NUDT3, NUP133, NUP93, NUTF2, NXPH2, OGDH, OGFOD1, OST4, OTOS, OTUD1, P4HA2, PACSIN1, PAFAH1B2, PARD6A, PARN, PATL1, PATL2, PBX4, PCSK7, PCSK9, PDE4C, PDIA3, PDLIM1, PDLIM4, PDXDC1, PGA3, PGA5, PIP4K2A, PLA2G10, PLA2G15, PLB1, PLEKHG4, PLEKHM1, PNPO, POLR2G, POLR2M, POM121, POU3F2, PPIA, PPIP5K1, PPM1G, PPP1CB, PPP1R37, PPP1R3B, PPP6R3, PREB, PRMT7, PRPF19, PRR15L, PRR30, PSD3, PSKH1, PSMA5, PSMB10, PSME3, PSME3IP1, PSRC1, PTGDR2, PURB, PUS3, PVR, PYY, QPCTL, R3HDM1, RAB10, RAB3GAP1, RAB3IL1, RAD50, RANBP10, RAPGEF6, RAVER2, RBKS, RBM7, REEP3, RELB, REX1BD, REXO2, RFC2, RFXANK, RHOBTB1, RIPOR1, RNF111, RNF139, RNF214, RNPEPL1, ROM1, RPL17, RPL17-C18orf32, RPRML, RPS10, RPS10-NUDT3, RPS15A, RRN3, RSL1D1, RSPRY1, RTKN2, RUNDC3A, SAXO4, SCGB1A1, SCGB1D1, SCGB1D2, SCGB1D4, SCGB2A1, SCGB2A2, SCUBE3, SDHAF2, SERF2, SH2D4A, SHISA9, SHROOM1, SIDT2, SIK3, SKA1, SKIDA1, SKOR2, SKP1, SLC12A3, SLC12A4, SLC15A3, SLC18A1, SLC22A4, SLC22A5, SLC25A42, SLC30A3, SLC35F6, SLC3A2, SLC44A1, SLC44A2, SLC4A1AP, SLC5A6, SLC7A6OS, SLCO2B1, SLTM, SMIM29, SNN, SNRPC, SNRPD2, SNX17, SORD, SORT1, SOST, SOWAHA, SP6, SPAG6, SPATA31H1, SPATA32, SPDEF, SPDYA, SPG11, SPPL2C, SPTBN5, SQLE, SRRM5, SSBP4, ST3GAL4, STH, STK38, STRC, STRN4, STX1A, STX5, SUGP1, SUGP2, SUPT7L, SWSAP1, SYMPK, SYNGAP1, SYPL2, SYT7, TAF11, TAF5L, TAF6L, TAGLN, TAL2, TATDN1, TBL2, TBX21, TCF12, TCF23, TCP11, TDRD15, TESMIN, TGM5, TGM7, THAP11, THAP12, THSD7B, TIMM29, TKFC, TM6SF2, TMED4, TMEM101, TMEM109, TMEM132A, TMEM138, TMEM161A, TMEM163, TMEM167B, TMEM179B, TMEM205, TMEM214, TMEM216, TMEM223, TMEM258, TMEM270, TMEM59, TMEM59L, TMPRSS11B, TMPRSS11E, TNKS, TOMM40, TP53BP1, TPCN2, TPPP3, TRAPPC6A, TRIB1, TRIM50, TRIM54, TRIM69, TRIM74, TRMT61B, TSNAXIP1, TSSK6, TTC9C, TUBGCP4, TULP1, TUT1, TXNDC11, UBA52, UBR1, UBXN1, UBXN4, UGT2A1, UGT2A2, UGT2A3, UGT2B10, UGT2B11, UGT2B15, UGT2B17, UGT2B28, UGT2B4, UGT2B7, UNCX, UQCC2, UQCC3, UQCRQ, URB2, USP1, USP28, UVRAG, VDAC1, VPS25, VPS37C, VPS37D, VWCE, WASHC5, WDR43, WDR47, WDR74, WNK4, WNT11, WNT3, WNT9B, XKR6, XYLT1, YIPF2, YJEFN3, YTHDC1, ZBTB16, ZBTB3, ZBTB7C, ZCCHC10, ZDHHC1, ZFAND2A, ZMIZ2, ZNF100, ZNF101, ZNF14, ZNF208, ZNF225, ZNF230, ZNF253, ZNF280D, ZNF296, ZNF365, ZNF428, ZNF429, ZNF430, ZNF486, ZNF493, ZNF506, ZNF512, ZNF513, ZNF572, ZNF576, ZNF626, ZNF66, ZNF676, ZNF682, ZNF700, ZNF708, ZNF714, ZNF737, ZNF738, ZNF76, ZNF90, ZNF93, ZP1, ZPR1, ZRANB3, ZSCAN29
Column: 12916_2022_2399_MOESM1_ESM.xlsx-ST4A-HUGO
Caption: Health Ltd; biomarker quantification version 2020 [30]. Pre-release data from a random subset of **1**  Additional file 1: Supplementary Tables S1–S11

Genes (758): ABCA1, ABCC6, ABHD1, ABHD11, ABT1, ACAA2, ACAT2, ACBD4, ACP5, ACSL6, ACSM6, ACTR5, ADAM10, ADAMTS19, ADGRF3, ADO, AFF4, AFG2B, AGBL5, AGPAT4, AKR1C1, AKR1C2, AKR1C3, AKR1C4, AKR1E2, ALDH1A2, ALG6, ALK, AMIGO1, AMMECR1, ANGPTL3, ANGPTL8, ANKS1A, ANXA2, AOC2, APOA1, APOA4, APOA5, APOB, APOC1, APOC2, APOC3, APOC4, APOE, AQP9, ARHGAP27, ARHGEF16, ARID5B, ARL17A, ARL17B, ARL6IP1, ARMC6, ARRB1, ASXL2, ATG4C, ATP13A1, ATP4B, ATP5MG, ATP6V1B2, ATRAID, ATXN7L2, B2M, BABAM2, BACE1, BAZ1B, BCL7B, BECN1, BFAR, BLOC1S3, BLTP3A, BMERB1, BORCS8, BRWD1, BTN1A1, BTN2A1, BTN2A2, BTN3A1, BTN3A2, BTN3A3, BUD13, BUD23, C11orf71, C12orf43, C18orf32, C8orf76, CABCOCO1, CABP1, CACHD1, CAD, CADM1, CADM4, CALN1, CAPN3, CARM1, CATSPER2, CBX3, CCDC121, CCDC43, CCNB2, CCNDBP1, CCNI2, CCNT2, CDAN1, CDC16, CDC27, CDC42SE2, CDK1, CEACAM16, CEACAM19, CELSR2, CENPA, CEP164, CEP20, CEP55, CERS1, CFAP276, CFAP53, CGREF1, CHAF1B, CHAMP1, CHP1, CHRDL1, CHSY3, CILP2, CKM, CKMT1A, CKMT1B, CLASRP, CLDN14, CLDN3, CLIP2, CLPTM1, COPE, COQ5, COX6A1, CRHR1, CRLF1, CRTC1, CSF2, CSGALNACT1, CTDSPL2, CUTA, CXCR4, CXXC1, CYB561D1, CYP26A1, CYP26C1, CYP2C18, CYP2C19, CYP2C8, CYP2C9, CYP2J2, DARS1, DBF4B, DCAKD, DCX, DDX56, DGAT2, DHX35, DNAAF19, DNAJC30, DNAJC5G, DNAJC6, DOCK6, DOCK7, DRC1, DYM, DYNLL1, DYRK1A, EFCAB13, EFCAB7, EFTUD2, EGR2, EHD4, EIF2B4, EIF3J, EIF4H, ELAPOR1, ELL, ELL3, ELOA2, EMILIN1, EML2, EMSY, EPB42, ERCC2, ERCC4, ERG, ERI1, ETS2, EVX1, EXD1, FAAP20, FAM187A, FAM81A, FASTKD4, FFAR4, FKBP5, FKBP6, FKBP8, FMNL1, FNDC1, FNDC4, FNIP1, FOSL2, FOXD3, FRA10AC1, FRMD5, FSD1L, FZD9, GABBR1, GANC, GAS6, GATAD2A, GCKR, GCNT3, GDF1, GDF7, GDF9, GEMIN5, GET1, GFAP, GJC1, GMIP, GOLM2, GOSR2, GPN1, GPR61, GPSM2, GPX5, GPX6, GRM4, GTF2A2, GTF3C2, GVQW3, H1-1, H1-2, H1-3, H1-5, H1-6, H2AC11, H2AC13, H2AC7, H2BC11, H2BC12, H2BC13, H2BC15, H3C12, H3C4, H4C11, H4C3, H4C8, HAPLN4, HAUS2, HAVCR1, HAVCR2, HELLS, HEXIM1, HEXIM2, HFE, HHEX, HIGD1B, HINT1, HMGA1, HMGN1, HMGN4, HNF1A, HNMT, HNRNPA2B1, HOOK1, HOXA1, HOXA10, HOXA11, HOXA13, HOXA2, HOXA3, HOXA4, HOXA5, HOXA6, HOXA7, HOXA9, HOXB1, HOXB2, HS1BP3, HSPA4, HTR3A, HYPK, IER3IP1, IFT172, IGF2R, IGSF23, IL10RA, IL13, IL3, IL4, IL5, ILRUN, INTS10, IP6K3, IRF1, IRGQ, ITGB3, ITGB3BP, ITPKA, JAZF1, JMJD1C, KANK4, KANSL1, KCNJ15, KCNJ6, KCNN1, KHK, KIF3A, KLC3, KLHL29, KLHL35, KMT2A, KPNB1, KRTCAP3, LAPTM4A, LAT2, LCA5L, LCMT2, LCT, LDAH, LDHAL6B, LDLR, LEAP2, LEMD2, LGI1, LIMK1, LIPC, LIPG, LPA, LPAR2, LPL, LRRC32, LRRC37A, LRRC37A2, LRRC57, MAFB, MAP1A, MAP3K19, MAP3K4, MAP6, MAPDA, MAPKBP1, MAPRE3, MAPT, MARF1, MAS1, MAS1L, MAU2, MCM6, MED26, MEGF6, METTL27, MFAP1, MFHAS1, MINDY2, MLEC, MLXIPL, MOGAT2, MORN1, MORN3, MPP3, MPV17, MPV17L, MPV17L2, MRPL18, MRPL22, MRPL33, MRTFB, MYBPHL, MYC, MYH11, MYL4, MYO1E, MYO5B, MYOF, NAT2, NCAN, NDE1, NDUFA13, NDUFB9, NECTIN2, NET1, NFE2L3, NFIA, NKAPL, NMT1, NNMT, NOMO1, NOMO3, NPIPA1, NPIPA2, NPIPA3, NPIPA5, NPVF, NR2C2AP, NRBF2, NRBP1, NSF, NSMCE2, NSUN5, NTAN1, NUDT3, NUSAP1, NXPE1, NXPE2, NXPE4, NXPH2, OASL, OGDH, OIP5, OR10C1, OR11A1, OR12D3, OR14J1, OR2B2, OR2B3, OR2B6, OR2H1, OR2H2, OR2J1, OR2J2, OR2J3, OR2W1, OR5V1, OST4, P2RX4, P4HA2, PACRG, PACSIN1, PAFAH1B2, PANK4, PARN, PATL2, PBX4, PCSK7, PCSK9, PDE4C, PDE6C, PDIA3, PDLIM1, PDLIM4, PDXDC1, PEX10, PFKP, PGBD1, PGM1, PIGP, PLA2G10, PLA2G4D, PLA2G4E, PLA2G4F, PLB1, PLCH2, PLEKHM1, PLG, PNLDC1, PNPO, POM121, POM121L2, POP5, PPARD, PPIA, PPIP5K1, PPM1G, PPP1CB, PPP1R3B, PRDM16, PREB, PRKN, PRR15L, PRR30, PRSS16, PSD3, PSME3, PSMG1, PSRC1, PUM2, PURB, PVR, PXN, QKI, R3HDM1, RAB10, RAB3GAP1, RAD50, RAPGEF6, RAVER2, RBKS, RBM7, RBP4, RDH14, REEP3, RELB, RER1, REX1BD, REXO2, RFC2, RFXANK, RHOB, RHOBTB1, RHOF, RNF10, RNF111, RNF139, RNF214, RPL17, RPL17-C18orf32, RPRML, RPS10, RPS10-NUDT3, RPS15A, RRN3, RSL1D1, RSPH3, RSPH6A, RTKN2, RTL4, RTL9, SARS1, SCAND3, SCGN, SCUBE3, SEPTIN8, SERF2, SERINC4, SETD1B, SFMBT2, SGCD, SH2D4A, SH3BGR, SHISA9, SHROOM1, SIDT2, SIK3, SIRT4, SKA1, SKAP2, SKI, SKOR2, SKP1, SLC17A1, SLC17A2, SLC17A3, SLC18A1, SLC22A1, SLC22A2, SLC22A3, SLC22A4, SLC22A5, SLC25A42, SLC30A3, SLC35F6, SLC44A1, SLC44A2, SLC4A1AP, SLC5A6, SLCO2B1, SLTM, SMIM29, SNAP23, SNN, SNRPC, SNX10, SNX17, SORD, SORT1, SOWAHA, SP6, SPATA31H1, SPATA32, SPDEF, SPDYA, SPG11, SPMIP4, SPPL2C, SPPL3, SPTBN5, SQLE, SRRM5, SRSF9, SSBP4, STARD9, STH, STRC, STX1A, SUGP1, SUGP2, SUPT7L, SWSAP1, SYNGAP1, SYPL2, TAF11, TAGLN, TAL2, TASOR2, TATDN1, TAX1BP1, TBL2, TBX21, TCF12, TCF23, TCP1, TCP11, TDRD15, TGM5, TGM7, THAP12, THG1L, THSD7B, TIMD4, TIMM29, TM6SF2, TMED4, TMEM161A, TMEM163, TMEM164, TMEM205, TMEM214, TMEM25, TMEM255B, TMEM270, TMEM59, TMEM59L, TMEM62, TMEM87A, TMPRSS11B, TMPRSS11E, TMPRSS4, TMPRSS5, TNFRSF14, TNKS, TOMM40, TP53BP1, TP73, TPRG1L, TRAPPC6A, TRIB1, TRIM27, TRIM38, TRIM50, TRIM54, TRIM69, TRIM74, TRMT61B, TSKU, TSSK6, TTBK2, TTC3, TTC34, TUBAL3, TUBGCP4, TXNDC11, UBA52, UBD, UBE4A, UBR1, UBXN4, UCN, UCN3, UGT2A1, UGT2A2, UGT2A3, UGT2B10, UGT2B11, UGT2B15, UGT2B17, UGT2B28, UGT2B4, UGT2B7, UNC119B, UQCC2, UQCRQ, USP1, USP28, UVRAG, VDAC1, VPS26C, VPS37D, VPS39, WASHC5, WDR43, WDR47, WDR76, WNT11, WNT3, WNT9B, WRAP73, WTAP, XKR6, XYLT1, YIPF2, YJEFN3, YTHDC1, ZBTB16, ZBTB7C, ZCCHC10, ZHX1-C8orf76, ZKSCAN3, ZKSCAN4, ZKSCAN8, ZMIZ2, ZNF100, ZNF101, ZNF106, ZNF14, ZNF165, ZNF184, ZNF208, ZNF225, ZNF235, ZNF253, ZNF257, ZNF280D, ZNF311, ZNF322, ZNF365, ZNF391, ZNF428, ZNF429, ZNF43, ZNF430, ZNF431, ZNF486, ZNF492, ZNF493, ZNF506, ZNF512, ZNF513, ZNF572, ZNF576, ZNF626, ZNF66, ZNF676, ZNF682, ZNF700, ZNF708, ZNF714, ZNF728, ZNF730, ZNF737, ZNF738, ZNF85, ZNF90, ZNF93, ZNF98, ZPR1, ZRANB3, ZSCAN12, ZSCAN16, ZSCAN23, ZSCAN29, ZSCAN31, ZSCAN9
Column: 12916_2022_2399_MOESM1_ESM.xlsx-ST4B-ensg
Caption: Health Ltd; biomarker quantification version 2020 [30]. Pre-release data from a random subset of **1**  Additional file 1: Supplementary Tables S1–S11

Paper: PMC9190170 (part 1 of 4)
